Paper: PMC6072819
Gene lists read by software from the paper's tables and supplementary files (Rummagene). Names were converted to human gene symbols, whatever the organism studied; row order is not kept.

Column: jcav09p2723s2.xlsx-Supplementary_Table2-Unnamed_7
Caption: Supplementary Table 2  Click here for additional data file
Genes (449): SPON2, ADM2, SEC24D, B4GAT1, ZBTB43, CRIP1, NUCB2, GABRE, FLNB, H3-3A, ATP1B1, ATF4, CALM3, GDF15, NIBAN1, FGF2, MVP, ZNF165, TAPBP, KIF1C, ERN1, MCL1, SLCO3A1, MGAT4B, AHR, PEAR1, MT2A, CASTOR2, GUK1, ANXA1, IL24, EMC10, DMTF1, CHST13, SERTAD2, ANKRD1, SMOX, ST6GALNAC4, NR1D2, FNDC3B, H4C14, ASF1B, SNRPD2, CBS, MAPK6, NEDD9, TARS1, NDUFB10, CCNB1IP1, RHOBTB1, KRT8, TSC22D2, FNBP4, CCNB1, DNAJC3, LRP3, ALPI, ANAPC15, TMED5, YOD1, FOSL1, RND3, ATP2B1, SELENOW, PIM1, DYNLL1, CD55, SNRNP25, ARHGAP29, EGR1, MYL9, CEBPG, CTXN1, LRRC26, SLC16A6, PEBP1, EFNA1, HSP90B1, FSCN1, FICD, PGAM1, ATP13A3, IL11, SAT1, NCAPD2, OAZ2, COX6B1, VEGFA, ADM, S100A4, PTMS, ZFP36L1, HMGB3, CDKN1A, ABCD1, FST, LRRC45, PJA2, CCN1, ODR4, AKAP12, BACH1, TIMM23B, PMAIP1, MIS12, AREG, RNF223, SNRPG, DAG1, MMP15, NDUFB4, IFI30, BLOC1S1, ABCC3, SLC7A11, PBXIP1, TEAD2, CYSRT1, IGFBP1, PEA15, HYAL2, RGPD5, HERC4, PLXND1, H4C15, SYVN1, HYOU1, DDIT3, TUBB3, IL6, GOLGA8A, SCML1, CCNF, CARS1, RICTOR, MAL2, EPHA2, SLC4A7, ERRFI1, YPEL5, KLF2, SAMD11, PLIN2, CCND3, IL6ST, SETX, TAF13, MXD1, ELL2, GADD45A, PHLDB1, ACSL4, NTHL1, ITGA2, CLK1, OSMR, WARS1, GRB10, HSPA5, CD276, TRIB3, SERPINE2, NMD3, SKP2, AXIN2, USO1, CXCL2, SNRNP70, C1QL1, CLIC4, PTMA, TUBE1, SSR3, SMG5, HIF1A, FAM20C, ESPN, GNA13, PDLIM5, CIMIP2A, NREP, NFXL1, GTPBP2, CCPG1, EGFR, PGM3, SLC25A37, GAGE2C, MICAL2, NDUFS5, LMO7, BST2, TAF1D, PCK2, ZFR, HSPA6, KLF10, C1S, CD82, PTDSS2, TM4SF1, TWF2, LARP6, COL5A1, EIF5, MAP1LC3B, SLC25A1, NTN4, GDA, EPRS1, DDX21, PTTG1, GPRC5A, IBTK, SLC38A2, PHLDB2, BZW1, NCR3LG1, GOLGB1, TRAM1, TGFBI, PPP2R1A, PFDN6, OLFML2A, TIPARP, JPT1, DNAJB11, NUPR1, KRT80, RSRC2, TACC3, KLHDC3, RTN4RL2, CSGALNACT2, GALNT3, PDE3A, STAMBPL1, NRGN, SPR, SLC7A2, JUN, NAMPT, SLFN5, SEL1L, MIA2, CDCP1, TTYH3, DUSP1, CDK6, GOLGA4, CITED2, AKAP9, XPOT, MANF, CTH, TMED7, PLK3, AARS1, PAQR5, TNFRSF10B, SOX4, ITPRIP, TANC2, CD24, CFL1, SAMD1, STC2, LMAN1, ARL2, TSC22D1, SLC25A23, DNAJB9, RARRES2, ETS1, ENTREP3, TMEM39A, NOTCH3, HSPE1, ARRDC3, ADARB1, XAGE2, XBP1, ENG, SERP1, DUSP5, SCARA3, FLOT2, SESN2, GNG11, CCNL2, GAGE12H, GPC1, DUSP4, BCAR3, OLFM1, ATP5F1E, LMO1, KIF20A, CELSR2, PIERCE1, CASP4, PPP1R15A, MUC1, ZFP36, FSTL3, UPP1, AEN, EMP1, RBAK, NDUFB7, NT5E, SNRPF, SLC33A1, CYP1B1, LIF, SEC63, CIAO2A, PIK3R2, MAFK, GPT2, TRAPPC1, SOD2, GADD45GIP1, ZCCHC7, OGT, PCSK9, PRMT7, CXCL8, POLR2L, HRAS, PHLDA1, TAX1BP3, GPCPD1, CAMTA2, BIRC2, TNFAIP3, LIMA1, ALPP, SLC20A1, VWA5A, HMGN3, FASN, ATP5MC1, ZDHHC12, RAB5A, UBAC1, RHOB, HERPUD1, CDKN2C, NR1D1, TNNC1, ZNF503, PET100, TNFRSF21, ARFGAP3, IER3, ASNS, PPP1R14B, SFPQ, HSPB7, SPIRE1, NUDT6, SSBP3, MARCKSL1, SDC4, ITPRID2, LYSMD3, ADISSP, GFPT1, SCARB1, COLGALT1, TMA7, HTRA1, ATP5MF, SAPCD2, MAFF, RIOK3, PDZK1IP1, GAS2L1, SERPINE1, CHAC1, NDUFA2, DDAH2, BHLHA15, RBM39, TMEM263, ATP5ME, CCNH, BCL7C, JAG1, CLDN1, ZFP69B, CLMP, SLC38A1, ARPC1B, FRMD6, MFAP2, NME4, MRPS34, PTGS2, NDUFS6, C1QTNF6, TMEM212, MUC13, PIGA, DBI, ATF3, KLF6, IFRD1, EIF4E2, HSPA13, BCAM, CKS2, FSTL4, HSPB1, PRNP, PODXL2, NDUFB3, ALDH1L2, NPTX1, SELENOS, BIRC3, ZWINT, CRYAB, AP1S1, AXL, OLFML2B, RHOV, SEC24A, MYL6, MTHFD2, AKT1, PRKAG2, ACBD3, KDM6B, TUBB, PSAT1, ID3, KIF21B, ZNF770, PLK1, SOCS2, ANGPTL4, UFM1, GEM, FOSB, CLIC3, GMPPB, SLC39A14
